Paper: PMC6827033
Gene lists read by software from the paper's tables and supplementary files (Rummagene). Names were converted to human gene symbols, whatever the organism studied; row order is not kept.

Column: genes-10-00786.nxml--Gene
Caption: non-BRCA genes in breast cancer cases. We found 126 variants in 43 non-BRCA genes (**Table 5**)  Frequent variants in non-BRCA genes in LAATMTP53CHEK2BARD1MLH1PALB2BRIP1
Genes (7): BARD1, PALB2, ATM, CHEK2, TP53, BRIP1, MLH1
